Gene lists read by software from the paper's tables and supplementary files (Rummagene). Names were converted to human gene symbols, whatever the organism studied; row order is not kept.

Genes (9): DPYD CYP3A5 TPMT CYP2B6 F5 CYP2C9 CYP2D6 VKORC1 CYP2C19
Column: fgene-10-00567.nxml--Gene
Caption: to PGX drugs; an average of 5.3 exposures are estimated per each drug user, **Table 4**  Number of patients’ exposed to PGX drugs from 2011 to 2017 and the genes involvedCYP3A5CYP2B6CYP2C9CYP2C19CYP2D6DPYDFVLHLASCLO1B1TPMTVKORC1Total

Paper: PMC6614185
